Paper: PMC12212449
Gene lists read by software from the paper's tables and supplementary files (Rummagene). Names were converted to human gene symbols, whatever the organism studied; row order is not kept.

Column: tvst-14-6-34.nxml-Table_2-Exposure
Genes (5): CXCL10, CXCL11, TNFSF11, S100A12, TNFSF10

Column: tvst-14-6-34_s003.xlsx-Table_S1-Unnamed_2
Genes (71): CCL4, HGF, MMP10, IL18, IL17A, CDCP1, TNF, IFNG, CCL8, ARTN, CSF1, CD274, DNER, CD5, SIRT2, TNFSF10, IL17C, OSM, LTA, CCL13, TGFA, CCL20, CXCL5, IL2, IL2RB, SLAMF1, CCL19, AXIN1, IL6, IL20RA, CXCL6, NRTN, IL12B, CCL23, CD244, CXCL1, IL10, IL13, CX3CL1, TNFSF14, TNFRSF11B, CXCL11, IL4, IL5, TSLP, CST5, CCL25, CXCL10, TNFRSF9, IL10RA, FGF19, CD40, CCL7, SULT1A1, CXCL9, TNFSF11, NGF, S100A12, CCL28, CCL2, KITLG, LIFR, IL7, CD6, LIF, NTF3, TNFSF12, CCL11, IL22RA1, ADA, IL10RB
